Paper: PMC4062940
Source: Rummagene, which extracts columns of genes from supplementary tables. Genes are given as human symbols even where the study used another organism, and not in the table's order.

Column: mmc3.xls-Supplemental_Table_2-Unnamed_2
Genes (12): FOXP1, LRMDA, PTPRM, NPNT, SMARCB1, TP53, RPL17-C18orf32, HELZ, RPS3, PPA2, IMPDH1, TMPRSS2

Column: mmc3.xls-Supplemental_Table_2-Unnamed_5
Genes (13): H2BC12, CAGE1, NMT1, PIGK, IGLL5, KCND2, HFM1, CXXC4, ERG, SLC25A17, LRMDA, CFAP20DC, RBBP8

Column: mmc6.xls-Supplemental_Table_5-Supplemental_Table_5_Gene_expression_changes_in_prostate_cancer_samples_and_cell_lines
Genes (6): FZD8, FZD4, MMP7, JUN, FZD5, FZD7
